Paper: PMC12831279 (part 2 of 2)
Source: Rummagene, which extracts columns of genes from supplementary tables. Genes are given as human symbols even where the study used another organism, and not in the table's order.

Column: 12864_2025_12388_MOESM10_ESM.xlsx-Total_Protein_TP-120_common_elements_in_Mouse_and_Human_0_1_1_orthologs
Genes (117): CALML3, OAS3, MS4A3, ZNF597, ZNF780B, ARHGAP40, ZNF799, IDI2, KLRC2, CES4A, ANKK1, SPINT3, CFHR3, MUCL1, CLCNKB, LCE3A, ZNF707, KRTAP19-4, TCEAL5, SERPINA10, UCP1, ZSCAN18, TPSAB1, TREML4, KRTAP15-1, GBP7, SERPINA9, ZSCAN1, L3MBTL4, PRR23A, SSTR4, CCL3, APOC1, DMRTC1B, H2BC4, FBLN1, FPR3, SPATA31A1, HSPA1A, HUS1B, PRH1, CUZD1, FAM90A1, DPY19L1, KCNK18, FBXW12, ALPG, UGT1A9, SEMG1, CCDC74A, PROZ, FPR2, CXCL5, IFNL2, A1CF, FOXD4, HSD3B2, SLFN5, ADH1A, EQTN, ITLN1, EID2B, IFIT1B, PLA2G4C, CEACAM20, NLRC4, LCE3E, SLC7A13, HAPLN3, KLRC3, PATE4, CFHR1, MAGEE1, ZNF551, NAT2, PRG2, IGFL3, DMRTC1, ZKSCAN3, TYMP, TPTE, RBM43, TPSG1, IRGM, MUC17, ADH6, FPR1, AWAT1, C12orf42, ZNF426, ZP1, ZIK1, TRIM61, UPK3BL1, WFDC10A, MMP10, C4B, UGT1A7, TAS2R14, MRGPRE, GSTT2, PLSCR3, SLC25A18, PACSIN3, CTSE, SAMD9L, SPATA31C1, RHD, CD300E, NHLH2, A1BG, CYP11B1, IGLL1, LIPF, WFDC12, SEC14L4, WAPL

Column: 12864_2025_12388_MOESM10_ESM.xlsx-TP_Pig_Only_IPA-Molecules
Genes (20): SDHAF4, SCARB1, IGH, SIGMAR1, SHPK, B3GAT1, KIR2DL1, WAPL, SIKE1, SHOC2, FUT4, RPL39L, SENP6, SHE, SEC13, ABCC6, ZNF264, SHTN1, DDX3X, MED23

Column: 12864_2025_12388_MOESM10_ESM.xlsx-TP_Pig-Mouse_IPA-Molecules
Genes (10): CABP2, ASAH1, ZSCAN10, TAS1R2, RIPPLY2, LCN8, AGTR2, RECK, NDUFV3, ZNF786

Column: 12864_2025_12388_MOESM11_ESM.xlsx-Functional_Domain_FD-Table_11S_Analyses_of_Structural_Domain_Comparisons
Genes (500): ZCWPW1, OTOG, NUGGC, LEPR, MICU1, MAP1A, MBL2, CCDC57, ITGAX, LGI1, CD276, LTBP3, COL20A1, ADAMTS3, FHOD1, POU2F3, CD86, PRKDC, SPATA21, LRIG3, NFKBIZ, CLEC4G, SRCAP, PHLPP2, BTN1A1, TLR8, ZFAND3, IGDCC4, ERICH3, TACC2, KIF15, HMCN1, MUC1, TLR6, AIRE, UBXN11, HMGN5, ZC3HAV1, NACAD, TRANK1, TRIM52, EGR4, F5, TRAFD1, NOTCH3, IL2RB, IL1RAPL1, DCN, CHAMP1, CAPRIN1, FOXS1, TIE1, PANK2, NIN, SLAMF7, NEB, MUC5B, ZEB1, GCLC, HIVEP2, MUC19, DMBT1, DNMT1, ARHGEF10, TET1, WDR17, NRG2, COL17A1, FGA, LTBP2, TBKBP1, MMRN1, BCO1, RNF187, WDR19, DHX57, RUSC1, BNIP1, CD180, BAG4, KHDC3L, CRACDL, FADS1, SEMA7A, ZC3H3, CALCOCO2, MARK2, MTF1, USF3, TLR5, STARD9, BCL9, ARFGEF3, MUC2, SLC10A4, PARP14, CHRDL2, CMYA5, USP19, BCO2, WAC, DAPK1, CD55, APC2, CAD, CHD7, PML, PLEKHH2, COL14A1, KIAA1549, SLC25A25, ADCY1, FYB1, SPATA31D1, QRICH2, MYO15A, CACNA2D4, CASP8AP2, ANKRD23, AATF, TXLNA, CD93, ZNFX1, MTCL3, COLEC12, MASP2, SEC24C, NFE2L2, DNAH3, INPPL1, ZNF106, CSF2RA, CNTRL, PTPRS, IL16, KNL1, ITGB6, WRN, IGF2R, CTSO, TLN1, KLHDC7B, KRT32, ESX1, PKD1L2, CD46, PTPRJ, BCORL1, WFDC3, CD177, CLEC4F, MAST4, IFIT1, BTN2A2, ARHGEF17, AMHR2, SH3TC1, ABCC1, RTP4, LTBP1, RTN4R, IQCN, CACNA1A, DBF4, EBI3, PDE4DIP, TRAF3IP2, ADAM29, TUT7, PECAM1, MYCBP2, KNDC1, PTX4, PHC3, APOB, BAZ2A, SAT2, CDKN1C, HCRTR1, CRIM1, NEFM, F8, B4GALT1, IGFN1, ANGPTL1, VCAM1, RAVER1, CDAN1, KIAA1671, TREML2, IVNS1ABP, DDX21, MEFV, NANOG, CEL, CD96, BCL2L13, COL6A6, TRAF6, MTMR3, PHLDB2, FAN1, CPEB2, GIMAP4, TLR4, FAT4, MICALL2, CLIC6, HTT, ARRDC1, CEP192, BCR, DNAAF3, ATRN, TRIM38, ZFHX3, ALMS1, WDR77, JPH2, CPEB3, HUWE1, CBLC, PTPRZ1, ALCAM, SELE, SYNE1, BIRC7, ADGRE1, IL12B, FMN2, CEP250, RIMBP3, BSN, CLEC12B, COL27A1, MORC2, TYROBP, POLE, MARCO, PKD1, ABCC12, SPEN, LENG1, BIRC3, CFAP65, TASOR2, ATRX, TTC13, KDM4C, RBM20, EDN2, SYNE2, ZFAT, LIPE, TMPRSS2, PHF3, ANK2, CACNA1H, VASN, CD244, L1CAM, CRLF3, CCDC40, TLR3, SYDE2, BCAP31, EYA4, ZNF318, LAYN, CRYBG1, SLC38A6, PIKFYVE, IFI35, TRIM31, CEACAM1, PALM3, VARS1, FLG2, MYO9B, VHL, PRR14L, CD34, NUP214, CA9, C2CD3, MAGED1, MICAL1, OTUD7A, CELSR1, IFIT3, ASCC3, AHCTF1, BDP1, THAP3, ANGPTL7, SEC24D, GIMAP1, BSG, MUCL3, TNIP3, EGF, KMT2D, ICAM1, ZC3H12C, CDC25C, AFAP1L2, NOTCH1, CACNA1I, FIZ1, MYOF, SELP, PLSCR1, ADGRE5, ZNF469, SLC7A3, NAV1, SLC36A1, AXIN2, KAT7, COL1A2, NCKAP5, ATF2, NYX, ABCC2, PLXNB1, SPEG, IL18RAP, TNFRSF8, ASXL3, NCOA6, OASL, BGN, KMT2C, PELP1, NEBL, IGFBP3, C2, IRAK2, CRACD, TNXB, WNK1, CCDC88C, LPIN3, COL15A1, MSR1, ARNT, PYY, SLC25A39, PKHD1, LRTM3, IFT54, TSPYL2, MALRD1, IRAK1, SDR42E2, SLAMF1, R3HDM1, PHC1, EPPK1, ADAMTS2, GON4L, SRGAP1, CHERP, BOD1L1, PKHD1L1, ANGPTL2, HGS, IL33R, ZFHX4, DIDO1, CNTNAP3, CXADR, MAPT, MKI67, APOA5, CD68, DNAH8, TBX10, FOSL1, PYGO1, PVR, UTRN, ACIN1, CLEC7A, ZMYND12, ACAN, UNC45B, PRRC2C, FCRL6, MTMR4, FCN2, LTBP4, SIMC1, NCOR2, DLK1, CACNA2D3, MMP11, IL27RA, ANGPT4, CENPE, SPECC1, PAIP1, ADCYAP1, RANBP2, TP53, ADGRB1, EHMT2, DCAF1, SLC36A4, TECPR2, ASB2, NES, TAF1, IFI44L, C6, NMI, EPS15, FANCM, MUC5AC, CARD11, ABCB10, BTNL9, CSF1, DLK2, JMJD4, BMP3, WDR62, PARP12, C19orf44, ICE1, KRTAP29-1, TGM7, XNDC1N, DPPA4, ALPK3, DNAH14, PLEKHA7, SON, CRISP1, SCARF1, LGI3, MDH1B, LAG3, SMTN, ERICH1, ASPSCR1, ARHGAP32, TXNRD1, TNRC18, ITGA8, CD109, BRCA2, TMEM161B, ANK3, TRIM59, ACAP2, RNF17, HIPK1, GDF1, MDC1, NOTCH2, TLR7, ITGB7, PRUNE2, MAVS, THBD, NKAPL, UNC13C, ZFAND2B, ARMCX4, RTN4RL1, HYDIN, DNHD1, TROAP, FOXN4, ITGB2, EIF4G1, SLC38A12, TBC1D22A, DTX4, CTSC, ZBP1, PRRC2A, CHD9, ASPM, HSPH1, CRAMP1, N4BP2, PLEKHH1, CGAS, PEX39, ZBTB25, CACNA1S, DOK7, CIITA, TRIM5, ARMC2, NLRP1, LGALS9, FSIP2

Column: 12864_2025_12388_MOESM11_ESM.xlsx-Proteins_Compared-Pigs_humans
Genes (222): FOXS1, FLG2, FGA, WNK1, SLC7A3, SEC24C, C2CD3, AMHR2, CD34, NEBL, CHERP, ZEB1, PECAM1, ADAMTS2, LTBP4, BCO1, IFI44L, CACNA1H, PYGO1, KNDC1, ABCC1, CD244, NES, TSPYL2, PKD1, ACAN, CNTRL, TLR6, SEC24D, CAPRIN1, FCRL6, TNIP3, SH3TC1, FAN1, CRACD, TBC1D22A, TNXB, CHD7, CPEB3, CACNA2D3, TTC13, MUC1, COL15A1, CD86, CRIM1, KIAA1549, MMRN1, SELP, DNMT1, CDC25C, IL12B, DAPK1, VASN, DOK7, CD68, ARNT, BTN2A2, WDR62, LPIN3, ARMC2, POLE, LRIG3, CLEC7A, FYB1, KRT32, FSIP2, MICALL2, CACNA1A, FCN2, PTPRS, PHLPP2, RBM20, CEACAM1, MAGED1, JMJD4, WRN, PLEKHH2, POU2F3, SYDE2, LEPR, IL27RA, GDF1, ALCAM, BCAP31, TNRC18, MUCL3, EYA4, SPEG, BNIP1, CDAN1, ANGPTL2, PLEKHA7, PALM3, KRTAP29-1, PARP14, CALCOCO2, CRYBG1, TLN1, ANGPTL1, PLSCR1, RNF17, DNHD1, DCAF1, CAD, ASB2, IGFBP3, NYX, CSF2RA, CDKN1C, LAYN, TRAF6, DIDO1, BCR, MAVS, BMP3, SELE, ACAP2, CLIC6, SLC25A39, MUC5AC, ZCWPW1, EPS15, OTUD7A, COL14A1, NEFM, KAT7, GIMAP1, IFT54, MICAL1, OTOG, HGS, CGAS, EDN2, IGF2R, DNAH14, CD276, SYNE1, SIMC1, TASOR2, SPATA21, FHOD1, CRACDL, ADGRE5, CRAMP1, ZNF106, WDR19, SPEN, F8, WAC, COL1A2, ITGA8, CD109, CCDC57, PHC3, LGI1, COL17A1, NANOG, TACC2, SON, KLHDC7B, TIE1, MYO15A, BSG, UTRN, R3HDM1, C2, NIN, EIF4G1, ASPM, NUP214, ZNFX1, JPH2, HIPK1, RTN4R, ZNF318, DNAAF3, KIAA1671, CLEC4G, WDR17, ANK2, HSPH1, PRRC2A, BGN, TYROBP, PTPRZ1, CD177, TNFRSF8, PAIP1, BSN, CACNA1S, ANKRD23, BCORL1, LGI3, CSF1, COL27A1, ALPK3, SLC25A25, QRICH2, CHRDL2, ATRN, HYDIN, CMYA5, ZFAND3, IVNS1ABP, CRLF3, MSR1, CLEC4F, COLEC12, SPATA31D1, CTSC, CHD9, CARD11, FAT4, ARRDC1, TUT7, ANGPT4, ITGAX, SMTN, N4BP2, PDE4DIP, CD96, TRANK1

Column: 12864_2025_12388_MOESM11_ESM.xlsx-Proteins_Compared-Pigs_mice
Genes (171): IGFN1, MEFV, TLR4, TGM7, SLC36A4, SLC36A1, MARCO, ABCC12, ZNF469, ARHGEF10, ARHGAP32, TROAP, TMEM161B, BCO2, TET1, DBF4, USF3, PELP1, MYO9B, BCL9, ATF2, CRACD, IL16, SLAMF1, SPECC1, BCL2L13, LTBP2, TAF1, PLEKHH1, NKAPL, APOB, BAZ2A, TLR5, NLRP1, PVR, NCOR2, THBD, TLR3, MAST4, ARMCX4, L1CAM, IFIT3, IQCN, ESX1, CD180, ASXL3, PKHD1L1, SCARF1, ERICH1, ABCC2, KHDC3L, SLC38A12, FOXN4, CLEC4F, TP53, HTT, TLR7, COL6A6, NMI, CHAMP1, ANGPTL1, GCLC, PLSCR1, ITGB6, TLR8, IL33R, NFE2L2, MUC19, MBL2, HUWE1, RUSC1, PRKDC, MAP1A, KAT7, MICU1, RTN4RL1, ATRX, CD93, SRGAP1, ZMYND12, IGDCC4, BOD1L1, WDR62, MUCL3, CHD9, DTX4, CTSO, PRRC2C, NCKAP5, WRN, ADGRB1, INPPL1, CCDC40, WDR77, EBI3, CEL, PANK2, CSF1, ADGRE1, TRIM31, PHLDB2, NUGGC, WFDC3, PEX39, ACAN, PML, LTBP1, ICAM1, SPATA21, ZBTB25, KIAA1671, KIAA1549, ZFHX4, VARS1, SELP, LTBP3, LIPE, SLC38A6, IFI35, TRIM59, BDP1, TXNRD1, PIKFYVE, HCRTR1, LGALS9, DNMT1, ITGB2, IL2RB, ZC3H12C, TACC2, C19orf44, STARD9, CRACDL, CNTRL, PRR14L, MTMR3, ZFAT, TRIM38, KIF15, HIVEP2, CACNA1I, RAVER1, MUC5B, ANGPTL7, FADS1, IRAK1, TXLNA, EIF4G1, PTX4, IRAK2, MMP11, F5, NRG2, LENG1, DNAH3, MYCBP2, TBKBP1, TRIM5, TRAFD1, CRISP1, ERICH3, MDC1, SELE, BTNL9, TRAF3IP2, FANCM, GIMAP4, CXADR, GON4L, IL18RAP, AATF

Column: 12864_2025_12388_MOESM11_ESM.xlsx-Proteins_Compared-Pigs_humans_1
Genes (165): NEB, MDC1, SAT2, ARMC2, MYO15A, CPEB2, PTPRZ1, IGFN1, HMCN1, MAPT, LENG1, CELSR1, UBXN11, CRACDL, MTCL3, NOTCH1, CD55, CACNA2D4, NFKBIZ, ADCYAP1, SYDE2, LTBP2, TREML2, CCDC40, PECAM1, NES, TMPRSS2, PYY, BTN1A1, BIRC7, CRACD, MTF1, C19orf44, LIPE, HMGN5, ABCB10, SPATA31D1, PTPRJ, SELE, SLC10A4, RTP4, DDX21, CHERP, XNDC1N, ADAM29, USP19, AIRE, CENPE, CA9, SLAMF7, KMT2C, FIZ1, SEMA7A, TECPR2, MASP2, ACIN1, MYO9B, TBX10, ZBP1, HUWE1, CFAP65, BRCA2, ALPK3, CEP192, KDM4C, ZC3H3, MORC2, SDR42E2, MTMR4, RNF187, DNAH8, F5, PHF3, TASOR2, UNC13C, DHX57, BIRC3, DLK1, CMYA5, B4GALT1, CIITA, PKD1, VHL, DPPA4, GIMAP4, LAG3, ASPM, RIMBP3, SCARF1, ZFHX3, COL20A1, ANK3, SYNE2, PKD1L2, EGR4, EPS15, ZCWPW1, SRCAP, FGA, EHMT2, APOA5, ZC3HAV1, ADCY1, ZFAT, KIAA1671, AHCTF1, PARP12, MKI67, CD46, AXIN2, UNC45B, CCDC88C, KNDC1, COL15A1, LRTM3, INPPL1, CACNA1S, TXLNA, AFAP1L2, PHLDB2, THAP3, NAV1, FOSL1, KRT32, KIAA1549, ARNT, MARK2, MUC2, MYOF, ASCC3, ANGPT4, EPPK1, KLHDC7B, ASPSCR1, NCOA6, TRIM52, C6, PHC1, IL1RAPL1, CNTNAP3, CD68, CRAMP1, CLEC12B, BAG4, ARFGEF3, CBLC, MMRN1, QRICH2, BCORL1, CEP250, ITGB7, DLK2, ZFAND2B, PRUNE2, DCN, OASL, FMN2, RANBP2, HSPH1, ERICH3, CASP8AP2, ICE1, ADAMTS3, ARHGEF17, KHDC3L

Column: 12864_2025_12388_MOESM11_ESM.xlsx-Proteins_Compared-All_are_difference
Genes (21): NOTCH3, PKHD1, MDH1B, VCAM1, DMBT1, ALMS1, IFIT1, MALRD1, NOTCH2, TNRC18, TACC2, KNL1, NEBL, CRIM1, TNXB, PLXNB1, APC2, EGF, KMT2D, NACAD, TLR8

Column: 12864_2025_12388_MOESM12_ESM.xlsx-Sheet1-Table_12S_Comparison_of_Genes_with_Low_5_and_or_3_Conservation_Between_Human_and_Pigs
Genes (96): BRF1, ZNF75D, NLRP11, RBCK1, LPAR6, OR8G1, CCR6, SMIM22, DGKQ, CAMSAP2, TRIM16, PRKAR1B, NSMCE3, GIMAP6, EXO5, DCLRE1C, NQO2, BAG2, TLR2, FHL2, OR2C3, CHKA, CD99, TGS1, CBR4, SHARPIN, ARL11, OR6C74, OPRL1, ACSF3, PLAAT5, INTS11, LIG4, NSMAF, UBE2T, TMEM129, CLDN14, MLKL, TMEM40, GLB1L3, GSTK1, IDI1, INMT, MRPL57, CXCL16, TCEANC, ACADL, ZNF510, KRABD4, PVRIG, RBPJL, APOL6, TP73, EIF2AK2, LAMP3, CD300C, KCNE1, VENTX, ZMAT5, CHRNA3, CLDN23, BMP2K, ABCG2, MCM4, BID, BRD3OS, IDO2, GPR35, NATD1, SLBP, PARVG, ADARB1, GTF3C6, PLSCR1, MCOLN3, OXCT1, DECR2, TCEANC2, SLC25A26, OR2T2, MRAP2, ULK1, MC1R, ANXA3, ERN2, NMNAT3, UPP1, SDK1, ACAD9, GIMAP1, TP53I11, FDFT1, HSH2D, CALML5, ZNF345, SELENOH

Column: 12864_2025_12388_MOESM12_ESM.xlsx-Sheet1-Unnamed_1
Genes (400): LIG4, MOGAT2, ZNF264, MOB2, TRIOBP, MBD3, PMPCA, NMT2, SIRPB2, FGF23, TP53, DNPEP, PYCR3, TRIP13, FRMD1, SOAT1, NANOS1, ELAVL4, ADORA3, THOC5, INMT, MED16, ACAA2, OR6C74, TNIP3, RPL37, OXCT1, GABRD, ARHGAP45, SELENOH, TMEM40, ULK2, TLR2, PEX26, CLN6, SNX29, SPRY3, IFIT1, SLC38A9, PRKCZ, UPP1, PHLDA3, PVR, KDM8, RNPEPL1, SULT1B1, OR7D4, PVRIG, NQO1, USP46, NCAPD3, SYTL5, MMP17, UBL4A, EXO5, COL20A1, CYP20A1, PRXL2A, FOLH1, CHKA, DZIP1, SNAP47, KTI12, ACP3, OLR1, UBE2V2, APOL6, ZNF345, HSPA5, MLYCD, STX11, PERP, LSM3, CBR4, GIMAP1, CYP51A1, ARMC6, GJB2, STN1, BCL2L13, BHLHA15, PEAK3, POLR1B, VIPR2, ICOSLG, EPHB2, PFKL, ADA2, OR2T2, FGD2, INTS11, CDH4, NPBWR2, DAPK3, IAPP, PCBP2, NAP1L4, ZMAT5, FKBP4, F9, CD59, CD93, ARPIN, BNIP3, SLC28A3, HUS1, CIDEB, PEX10, NME6, PARVG, ZNF501, XRCC5, CLDN9, FLCN, OR5AN1, GSTK1, FADS2, ACTR8, SLC25A4, KIF1C, RAET1E, BRF1, TCEANC2, PCDHB6, DPY19L4, PRKN, ACTC1, MAB21L4, PRR11, GPIHBP1, CRX, BAAT, DECR2, ZNF347, TOLLIP, SARM1, SHARPIN, GPR17, TP73, SMIM22, RNF212, FBXW5, MFSD2B, PMS2, LRG1, TPPP, SLCO1A2, TRIM65, RCBTB2, GRAP, FECH, MAPK13, PDCD2, TGS1, AFG2A, RPS3, CDKN2A, IRAK4, RAB40B, CHID1, PPP1R3G, MC1R, DHCR7, NDUFA10, NXPH3, NATD1, YWHAZ, URB1, IDI1, DCLRE1C, TRIM16, BRD3OS, MCOLN3, AMER3, MLPH, PRKAR1B, TP53I11, SLC35A5, MFSD11, BDH2, ZNF268, PPARA, OR2C3, CHRNA2, ZNF235, DECR1, ZNF250, HACD4, RPL32, FGF22, DCTN5, ILF3, SPPL2B, KCNE1, FOXI2, LIAS, METRNL, RAB11FIP4, CRP, MAVS, ACSF3, UQCC3, APOL2, CD300C, NANOG, SERPIND1, TSPAN11, ATG4B, HYPK, HEBP2, MRPL57, TSPAN6, PODXL2, OR4D9, NFE2L3, TESPA1, GRM4, ADIPOQ, BAG2, CD99, RBCK1, OPRL1, KLHL5, SUMO2, RBPJL, RNF8, CD96, INTS2, IL2RB, CTF1, FXN, LMF1, HEATR3, CD101, BTG1, CLEC2D, SF3A1, CARHSP1, PLEKHG4B, DHFR, METRN, GRID2IP, SNCA, ACADL, OTULINL, ENTPD1, MCM4, NUDCD3, FAM234B, BID, TSSK1B, ACAD9, CLDN19, CD209, FAAH2, TNFRSF9, CTC1, HRH4, TNFSF9, ARSD, ANKLE1, ZNF594, B3GALT6, GART, IFRD1, COPS8, TUBA8, TMEM129, CD46, MAP1LC3C, MIEF2, TOMM22, TSFM, PAX4, GIMAP6, SLC2A1, UQCRQ, FUT3, HS1BP3, ZNF324, EEF1A1, GATD3, NIN, SLCO1B3, PTGES, BSG, RPLP1, SULT1C4, ANXA3, RNF112, P2RY11, CLDN14, WNT3A, RFNG, CALML5, ALPI, AIMP1, DFFB, JMJD4, TREM1, CASP10, PIK3C3, OR8G1, PROK1, IRF4, SLC6A19, UBA2, IL17RA, USP22, TRAPPC9, PABIR3, SLC41A3, TTC23L, CSNK1D, PPIF, SLAMF8, CXCL16, PLIN5, CYP4F2, PANK3, HSPH1, SNX8, PSMA5, CD55, GGCX, ZC3H8, CNDP2, GNL3L, NCLN, SKA2, LAMP3, CCR6, IPO9, TCEANC, SDHC, SLC25A10, SNIP1, DTYMK, TMIGD3, TSPAN3, GPAT4, RPL14, SLC30A8, PANK1, ZNF25, C1orf116, SLC19A3, TRIM31, DGKQ, RNASEH1, NSMCE3, XRCC2, FCRLB, SLC25A33, ARL11, ADIRF, ZBP1, SH3GLB1, USP35, FASTKD2, HAGH, ACADSB, ZNF414, FANCC, B3GAT2, TBXA2R, F2RL3, DDX19A, ZNF84, ZFP82, ZNF566, POFUT2, ZNF554, STAR, PLCG1, RNASET2, DNASE2, IDO1, EIF2AK2, PLAAT5, TNFSF14, BOK, PCYT2, ERCC6L2, CLDN6, SH3BP2, FCN1, DCN, RAP1B, STIM2, HSH2D, ZNF510, UBE2G2, PPIA, KRABD4, ZNF134, CCNA2, MPRIP, MRGBP, AKR1C1

Column: 12864_2025_12388_MOESM12_ESM.xlsx-Sheet1-Unnamed_2
Genes (68): BRF1, BRD3OS, DGKQ, CCR6, HSH2D, OXCT1, BAG2, ZMAT5, NATD1, TCEANC2, PRKAR1B, DECR2, MC1R, ZNF510, MCM4, GSTK1, CXCL16, EIF2AK2, TGS1, OR2C3, CD99, TP73, NSMCE3, OR8G1, CLDN14, ANXA3, UPP1, LAMP3, CHKA, EXO5, RBCK1, MRPL57, TLR2, BID, RBPJL, ARL11, GIMAP1, PARVG, INTS11, KCNE1, TP53I11, LIG4, SHARPIN, APOL6, ACSF3, CD300C, TMEM40, OR6C74, PLAAT5, INMT, SELENOH, ACADL, CBR4, ACAD9, CALML5, TMEM129, PVRIG, OR2T2, OPRL1, KRABD4, TRIM16, TCEANC, DCLRE1C, IDI1, ZNF345, MCOLN3, SMIM22, GIMAP6
